Paper: PMC9745180
Source: Rummagene, which extracts columns of genes from supplementary tables. Genes are given as human symbols even where the study used another organism, and not in the table's order.

Column: DataSheet1.docx-1-Target
Caption: Click here for additional data file
Genes (7): STX18, STX19, VTI1B, YKT6, RAB6A, VAMP4, USE1
